Paper: PMC6347468
Gene lists read by software from the paper's tables and supplementary files (Rummagene). Names were converted to human gene symbols, whatever the organism studied; row order is not kept.

Column: v1.xml-Table_3-Guest
Genes (7): BAG6, C6orf47, CLIC1, GPANK1, MSH5, PRB3, WHR1
